Paper: PMC6993259
Gene lists read by software from the paper's tables and supplementary files (Rummagene). Names were converted to human gene symbols, whatever the organism studied; row order is not kept.

Column: EC-19-0548.nxml--Gene
Caption: copy number per 103 molecules TBP. The primers and amplicons were as shown in **Table 1**  Primers for quantitative RT-PCRADIPOR1ADIPOR2CNR1CNR2DAGLaFAAHGLUT1GLUT4GPR55LEPRMAGLNAPE-PLDTBPTRPV1
Genes (13): SLC2A1, ADIPOR1, LEPR, SLC2A4, CNR2, TBP, ADIPOR2, GPR55, FAAH, TRPV1, NAPEPLD, MGLL, CNR1
